Paper: PMC4148957
Gene lists read by software from the paper's tables and supplementary files (Rummagene). Names were converted to human gene symbols, whatever the organism studied; row order is not kept.

Column: 12864_2013_Article_6382.nxml--Target_gene
Caption: then assayed in an absolute quantification protocol by real-time PCR on a Bio-Rad CFX **3**  Primer sequences for quantitative real-time rtPCR of selected potential biomarker genesAIFM1HSP90AB1SDHDP4HBCOX6B1PRDX3P53JAK118SRPL1
Genes (8): AIFM1, COX6B1, HSP90AB1, JAK1, P4HB, PRDX3, SDHD, TP53

Column: 12864_2013_6382_MOESM1_ESM.xlsx-Table_S1-Unnamed_1
Caption: be significant by the ANOVA test. In total 847 (579 up- and 268 down-regulated), 89**1**  Additional file 1: Table S1: Differentially expressed genes (DEGs) that were regulated in the liver of Atlantic salmon (Salmo salar) after 48 h waterborne exposure to 0.25, 0.5 and 1.0 mg/L nominal concentrations of depleted uranium (DU). Table S2. Overrepresented Gene Ontology (GO) functions that were regulated in the liver of Atlantic salmon (Salmo salar) after 48 h waterborne exposure to 0.25, 0.5 and 1.0 mg/L nominal concentrations of depleted uranium (DU). Table S3. Mapped Atlantic salmon (Salmo salar) differentially expressed genes (DEGs) towards mammlian orthologs. Table S4. Toxicity pathways and supporting differentially expressed genes (DEGs) that were regulated in the liver of Atlantic salmon (Salmo salar) after 48 h waterborne exposure to 0.25, 0.5 and 1.0 mg/L nominal concentrations of depleted uranium (DU). Full descriptions of gene symbols can be found in Additional file 1: Table S3. Table S5 Canonical pathways and supporting differentially expressed genes (DEGs) that were regulated in the liver of Atlantic salmon (Salmo salar) after 48 h waterborne exposure to 0.25, 0.5 and 1.0 mg/L nominal concentrations of depleted uranium (DU). Full descriptions of gene symbols can be found in Additional file 1: Table S3. (XLSX 223 KB)
Genes (428): A1CF, AACS, AASS, ABCC2, ABHD10, ABHD14B, ABHD5, ABRAXAS1, ACIN1, ACP1, ACP5, ADD1, ADD3, ADNP, ADSL, AGMAT, AGXT, ALAS1, ALDH6A1, ALG13, ANKRD28, ANKRD9, ANXA11, AP1B1, AP3D1, AP5Z1, APC, APH1A, APOOL, ARCN1, ARHGAP18, ARHGAP35, ARL3, ARL5A, ARMC3, ARPC3, ASNS, ASPM, ATG13, ATG4C, ATP2A2, ATP5PF, ATP6V1H, ATXN7L3, AUH, AVL9, BAX, BCAP31, BCAR3, BCKDHB, BMP1, BRIP1, BSG, BTBD2, BUB1B, C4A, C5orf15, CAB39, CACNA1C, CAPZB, CCDC106, CCDC34, CCDC97, CCR9, CD68, CDC26, CDC34, CDC5L, CDC73, CDH1, CDK5RAP3, CEP350, CERT1, CETN1, CFB, CHDH, CHRDL2, CIAPIN1, CIPC, CIRBP, CLDN18, CLIC2, CLNS1A, CLPX, CNDP2, COL1A1, COPB1, COX6B1, COX7A2L, CPEB4, CPNE3, CPT1A, CREB3L3, CREG1, CRNKL1, CRTC2, CRYBG2, CRYM, CSDE1, CTSA, CYP2U1, CYP39A1, CYP4V2, CZIB, DBN1, DDC, DHODH, DHRS9, DLD, DLST, DNM1, DNMT1, DOLK, DPH2, DSP, DTX3, DTX3L, EIF1B, EIF2B1, EIF2B5, EIF3A, EIF3C, EIF4E, EIF4E3, EIF4EBP2, ELL, ELOB, ELOVL1, ELP1, EMX2, ENPP2, ENTPD2, ENTPD6, EPS8L2, ERN1, ERP44, EVI5, EVPL, EXOC6, F10, F7, F9, FAABTP, FABP4, FADS2, FAF1, FAM114A1, FARSB, FBN1, FBXO30, FBXW7, FBXW9, FLNA, FN1, FNDC3B, FRYL, FTSJ1, GALE, GALNT8, GAPDH, GATA6, GATAD2B, GCSH, GEMIN4, GNAI2, GOT2, GRINA, GRN, HAO2, HBP1, HDLBP, HIBADH, HINFP, HLTF, HMGCS1, HNRNPLL, HNRNPU, HS3ST1, HSPG2, HTATIP2, HTR2C, IBA57, ICAM1, IGFBP2, IL6ST, IPO5, ITIH4, ITPR2, KCNE4, KCTD12, KCTD3, KDM4A, KMT2C, LAMTOR3, LCAT, LRG1, LRP1, LRP5, LSS, MAF1, MAN1B1, MAN2A1, MAP2K4, MARCHF6, MARK2, MASP1, MAST2, MAT2B, MCL1, ME3, MEA1, MED10, MED13, MED7, MIB2, MLF1, MMADHC, MMP17, MMP25, MOB3B, MPRIP, MRPL19, MRPL39, MRPS9, MS4A4A, MSL1, MST1, MYCBP, NAPB, NAPEPLD, NBR1, NCEH1, NDUFS2, NDUFS6, NELFE, NIPA2, NNT, NR1H4, NR5A2, NSG2, NTPCR, NUCLEOLIN, NUPR1, OAT, OAZ1, OSBP, P4HB, PAK2, PDCD6IP, PDCL3, PDE6G, PGLYRP2, PGM3, PHAX, PIKFYVE, PIPOX, PLEC, PLIN3, PLOD2, PNRC2, POLL, POLR2F, POLR2I, PPP1R14B, PPP1R37, PPP4R1, PQBP1, PRDX2, PRF1, PRKAG1, PRMT8, PROC, PRPS2, PRPSAP1, PSEN2, PSMD13, PSMG4, PSTPIP1, PTBP1, PTEN, PTGER2, PTPN12, PTPRF, PYGM, QDPR, QPRT, QSOX1, RAB10, RAB11A, RAB11FIP1, RAB3GAP2, RAD21, RAD23A, RAD23B, RBM25, RDX, RHO, RHOF, RMC1, RNF121, RNF13, ROCK2, RPA1, RPLP0, RPP21, RPS15A, RPS6KL1, RRBP1, RTCA, SBDS, SDHA, SDHC, SDHD, SEC22A, SEC23A, SEC24D, SEC61B, SENP2, SEPTIN7, SERPIND1, SERPINH1, SF3B5, SFMBT2, SH3GL2, SIRT2, SKA2, SLC16A1, SLC18A1, SLC23A2, SLC25A20, SLC25A27, SLC25A45, SLC27A2, SLC2A2, SLC35C1, SLC40A1, SLC4A1AP, SLC5A7, SLC6A17, SLCO1B3, SLCO1C1, SNAPC2, SNX12, SNX25, SORD, SOS1, SPATA2, SPRY1, SPTAN1, SRGN, SRRM2, SRSF2, ST13, STBD1, STMN1, STRADA, STYK1, SUB1, SUDS3, SULT2B1, SUMO3, SURF1, SUSD2, TADA1, TAF13, TFG, THRAP3, TIMM17A, TKT, TMBIM6, TMCO6, TMED2, TMED7, TMUB2, TNFAIP1, TNIP1, TNS2, TP53INP2, TPD52L1, TPI1, TRABD, TRIM16, TRIM25, TRIP12, TRNAU1AP, TSPAN3, TSSC4, TTC19, TUBA1B, TXN2, UBE2E1, UBR2, UBR4, UGP2, UGT2A1, USP39, USP7, VAT1, VDR, VEGFA, VPS25, VPS37C, VPS52, VPS8, VSTM4, WASF2, WDR41, WWP2, XDH, XYLT2, YIPF3, YTHDF2, YWHAE, ZBED5, ZC4H2, ZCCHC9, ZCRB1, ZDHHC5, ZFAND5, ZFR, ZHX2, ZNF135, ZNF16, ZNF160, ZNF791, ZNF93, ZNG1A, ZZZ3

Column: 12864_2013_6382_MOESM1_ESM.xlsx-Table_S3-Table_S3_Mapped_Atlantic_salmon_Salmo_salar_differentially_expressed_genes_DEGs_towards_mammlian_orthologs
Genes (534): A1CF, AACS, AASS, ABCC2, ABHD10, ABHD11, ABRAXAS1, ACIN1, ACP1, ACP5, ACTG1, ADAP2, ADCK5, ADD1, ADD3, ADNP, ADSL, AGBL2, AGXT, AIF1L, AIFM1, AKAP5, ALAS1, ALDH6A1, ALDOB, AMT, ANGPTL3, ANKRD28, ANKRD46, ANKS1B, ANXA11, AP1B1, AP3D1, AP5Z1, APBB2, APOOL, ARHGAP18, ARHGAP35, ARL3, ARL5A, ARL6IP1, ARMCX5, ARPC5L, ASNS, ASPM, ASPSCR1, ATG13, ATG4C, ATP1B3, ATP6V1H, ATXN7L3, AUH, AURKAIP1, BCAP31, BCKDHB, BMP1, BOK, BRD3, BRF1, BTBD2, BUB1B, C1orf116, C1orf35, C22orf39, CA2, CAB39, CACUL1, CAPRIN1, CAPZB, CC2D1B, CCDC97, CCL21, CCN4, CCNDBP1, CCR9, CD68, CDC34, CDC37L1, CDC42, CDC42SE2, CDC5L, CDH1, CDV3, CENPV, CEP350, CERS6, CFH, CHDH, CHMP2A, CHST10, CIAPIN1, CLDN18, CLIC2, CLNS1A, CLPX, CMC2, CNDP2, CNOT1, CNPPD1, COL18A1, COLGALT1, COPB1, COPS2, COPS6, COQ9, COX15, COX6B1, COX7A2L, CPNE3, CPT1A, CREB3L3, CRIM1, CSDE1, CSTF3, CTDNEP1, CTSA, CYB561, CYP19A1, CYP2U1, CYP39A1, CYP4V2, CZIB, DCBLD2, DDC, DHODH, DHRS1, DHRS9, DLD, DLST, DNAJC19, DNM1, DNMT1, DOLK, DPM2, DSP, DTX3, DTX3L, EAPP, EIF2B1, EIF2B2, EIF2B5, EIF3A, EIF4E3, EIF4EBP1, ELL, ELOVL1, EMC6, ENTPD6, ENY2, EPS8L2, ERN1, ERP44, ESPN, EVI5L, EVPL, F10, F7, F9, FAABTP, FADS2, FAF1, FAM114A2, FAM171B, FARSB, FBN1, FBXO6, FBXO9, FBXW7, FBXW9, FEZ1, FH, FN1, FNBP1, FNDC3B, FOS, FOXA3, FRYL, FYTTD1, GABRB2, GABRR1, GALE, GATAD2B, GATD1, GCSH, GDE1, GEMIN4, GIT1, GLS, GLT8D1, GOLPH3, GORASP2, GTF2A2, GTF2E2, GTF2H1, GTF3C1, HABP4, HACD4, HBG2, HBP1, HDLBP, HEATR3, HECTD2, HGFAC, HIGD2A, HLA-B, HLA-DQB2, HLA-DRB1, HLTF, HMGA2, HMGCS1, HNF1A, HNRNPLL, HNRNPU, HS3ST1, HSP90AB1, HSPG2, HTATIP2, HTR2C, IBA57, ICAM1, IDH1, IGFBP2, IGFBP5, IGSF5, INMT, IPO5, IPO9, ITIH2, ITIH4, ITPR2, JAK1, JPH2, KCNE4, KCTD12, KDM4A, KHSRP, KMO, KMT2C, KNG1, LAMC1, LBR, LRG1, LSG1, LSM12, LSM3, LSS, LUC7L, LY86, LYRM4, MAB21L2, MAF1, MAN1B1, MAN2A1, MAOB, MAP2K4, MAPK14, MARCHF6, MASP1, MATR3, MCL1, MDK, ME3, MEA1, MED10, MED13, MED7, MET, METAP1, METTL17, MIB2, MINPP1, MMADHC, MMP25, MRPL11, MRPL19, MRPL33, MRPL43, MRPS27, MRPS9, MSL1, MST1, MTHFD1, MYH7, MYL6, MYPOP, NAA38, NAB2, NAPB, NAPEPLD, NDEL1, NDUFA3, NDUFS2, NEDD8, NEIL2, NELFE, NFKBIL1, NGDN, NIPA2, NNT, NPRL2, NQO1, NR5A2, NREP, NSG2, NTPCR, NUCB1, NUCKS1, NUCLEOLIN, NUPR1, OAT, OAZ1, OPRL1, OSBP, OTULIN, P2RY2, P4HB, PACSIN3, PAK1IP1, PALM2AKAP2, PDCL3, PDIA4, PEBP1, PER1, PEX7, PGLYRP4, PHAX, PHF14, PHYHD1, PICALM, PIGM, PIKFYVE, PIPOX, PLA2G15, PLA2G4A, PLIN3, PLOD2, PLPP3, PNRC2, POLR2F, POLR2I, POSTN, POU2F3, PPP1R14B, PPP1R37, PRAP1, PRDX2, PRDX3, PRF1, PRKCA, PRMT8, PRNP, PRPS2, PRPSAP1, PRSS35, PSMA4, PSMD13, PSMG4, PTGR3, PTPN12, PTPRF, PTS, PYCR3, PYGM, QPRT, RAB13, RAB8A, RACK1, RAD23B, RALGPS2, RBM20, RBM48, RDX, REG1A, RFT1, RHOB, RHOF, RIC8B, RMC1, RNF13, RNF7, RPL18, RPL23, RPLP0, RPP21, RPS11, RPS15A, RPS3A, RUVBL1, S1PR1, SART1, SBDS, SCRG1, SDHA, SDHC, SDHD, SDR16C5, SEC22A, SEC23B, SEC24D, SEC61B, SELENOS, SEPTIN7, SERPIND1, SERPINF2, SF3B5, SFMBT2, SH3GL2, SIN3B, SIRT2, SIT1, SKA2, SLC16A1, SLC16A2, SLC18A1, SLC25A16, SLC25A20, SLC25A27, SLC25A36, SLC27A2, SLC2A2, SLC31A1, SLC35C1, SLC40A1, SLC7A6OS, SLCO1B3, SLCO1C1, SNRPN, SNX12, SNX25, SOX15, SPATS2, SPG7, SPRY1, SPRYD7, SPTAN1, SRSF2, SSBP1, ST3GAL4, STARD3, STMN1, STRADA, STRN3, STS, SUB1, SUMO1, SUMO2, SUMO3, SUN1, SURF1, SUSD2, SYN1, TAC1, TAF13, TAP1, TAX1BP1, TCEA1, TCF7L1, TCP1, TDO2, TFG, THAP2, THRB, TIMM17A, TKTL2, TLE1, TMBIM4, TMBIM6, TMCO6, TMED2, TMED7, TMEM132A, TMEM258, TMUB2, TNFAIP1, TNS2, TOMM7, TP53, TPD52L1, TPI1, TRABD, TRIM16, TRIM25, TRNAU1AP, TRPM7, TSKU, TSPAN33, TSSC4, TTC38, TTN, TUBA1B, TXN2, TYSND1, U2AF2, UBALD1, UBE2D4, UBE2E1, UBR4, UBXN4, UGP2, UGT1A6, UGT2A1, ULK1, UNC5C, UQCR11, UQCRFS1, URI1, USF1, USHBP1, USP39, USP48, VANGL2, VAT1, VGF, VPS25, VPS39, VPS4B, VPS8, VSTM4, WDR41, XBP1, XYLT2, YIPF3, YTHDF1, YWHAE, ZC4H2, ZCCHC9, ZCRB1, ZFR, ZMPSTE24, ZNF160, ZNF445, ZNF506, ZNG1A, ZNRF1
